Paper: PMC8196040
Gene lists read by software from the paper's tables and supplementary files (Rummagene). Names were converted to human gene symbols, whatever the organism studied; row order is not kept.

Column: 41598_2021_91816_MOESM1_ESM.docx-0-Antigen
Caption: concentration produced acceptable signal-to-noise ratios for the majority of antibodies (Fig. 1C and Fig. **S1**)  Supplementary Information
Genes (30): CD19 CD69 HAVCR2 KLRG1 B3GAT1 CD28 KLRC1 TNFRSF9 KLRB1 DPP4 TNFRSF18 FAS CCR4 CTLA4 CCR2 ENTPD1 NCAM1 CD4 TIGIT ICOS CD160 SELPLG CXCR3 IL7R CD27 PTPRC LAG3 CCR7 CD38 CCR6
